Paper: PMC7441923
Gene lists read by software from the paper's tables and supplementary files (Rummagene). Names were converted to human gene symbols, whatever the organism studied; row order is not kept.

Column: peerj-08-9773-s004.docx-0-Gene
Caption: value was used to analyze the data. Primers for the genes are displayed in **Table S3**  The primers for the hub genes  Click here for additional data file
Genes (8): ZNF331 THBS1 GEM SOD2 IFRD1 CXCR4 GAPDH SAT1
